Gene lists read by software from the paper's tables and supplementary files (Rummagene). Names were converted to human gene symbols, whatever the organism studied; row order is not kept.

Genes (39): ACTN1, BCL3, BIRC3, CAD, CCL2, CDO1, CTSL, CXCL6, F12, FOSL1, FSCN1, HMOX1, HSPA6, IFI35, IFIH1, IFIT1, IL13RA1, IL1B, IL1RN, IRF9, ITGA1, MYH3, MYL11, OAS2, PARP9, PER1, PIK3R6, RIGI, RUNX1, SAA1, SELP, SLPI, SOCS3, STAT1, TAT, TEAD4, THBS1, TLR2, TREM1
Column: 41598_2020_63275_MOESM15_ESM.xlsx-Sheet1-Target
Caption: S Table 14

Genes (460): AARS2, ABCB1, ABCC3, ABCF2, ABCG2, ABLIM3, ABRA, ACE, ACKR4, ACOD1, ACTA1, ACTN1, ACTN2, ADAMTS1, ADAMTS4, ADAMTS5, ADAMTS8, ADAMTS9, AEN, AFG2A, AGO2, AKR1C3, ALDH1A3, ALPL, AMPD1, AMPD2, AMZ1, ANGPT2, ANKRD1, ANKRD13D, ANKRD2, ANKRD23, ANXA1, APOBEC2, ARG2, ARHGAP26, ARHGEF25, ARID5B, ARSJ, ASB10, ATP2A1, B4GALNT4, BASP1, BATF3, BCL3, BCO1, BIRC3, BTBD6, C5AR1, CA3, CABP2, CACNA1D, CACNA1S, CAD, CALR, CAMP, CAND2, CAPSL, CASP3, CASP4, CASQ1, CAV3, CCDC86, CCL7, CCR7, CD163, CD248, CD300A, CD300LF, CD300LG, CD34, CD38, CD46, CDAN1, CDC42SE2, CDH15, CDH3, CDO1, CEMIP2, CFB, CGA, CHCHD4, CHRM1, CHSY1, CKAP4, CKM, CLEC3B, CLEC4G, CLGN, CLPB, CMYA5, CNDP1, COTL1, COX10, COX4I2, COX6A2, CPNE8, CRISPLD2, CRYM, CSF2RB, CSF3, CSF3R, CSRNP1, CSRP3, CTHRC1, CTPS1, CTSL, CTSW, CXCL1, CXCL6, CXCL8, CXCR2, CYBRD1, CYCS, CYP21A2, CYP7B1, DBP, DDIT4L, DDO, DDX10, DDX18, DDX21, DDX27, DDX54, DDX56, DGKG, DHRS7C, DIPK1B, DKC1, DOHH, DPH5, DUS3L, DUSP2, DYSF, EAF1, EAF2, EBNA1BP2, EDNRB, EIF2AK2, EIF5A2, EMCN, EMP1, ENO3, EPSTI1, ETV6, EXD3, F12, FBXO17, FCAR, FCN2, FGF7, FIBIN, FITM1, FNDC3B, FOSL1, FOXN4, FOXO6, FOXS1, FPR2, FSCN1, FXYD1, G3BP1, GADL1, GDA, GDPD3, GEMIN5, GLI1, GLT8D2, GNL3, GPATCH4, GPM6B, GRWD1, GTPBP4, GYG1, HAS2, HCAR2, HES7, HGH1, HIGD1B, HIPK2, HMOX1, HOXC11, HRH2, HS6ST1, HSP90B1, HSPA5, HSPA6, HSPA8, HSPD1, HYI, HYOU1, IARS1, IDH3A, IDNK, IFI35, IFIT1, IFIT3, IFIT5, IGFBP4, IGSF10, IGSF6, IL13RA1, IL18RAP, IL1B, IL1R1, IL1RN, IL4R, IL6, IL6ST, IL7R, IRF9, ISG15, ISL1, ITGA1, ITPKA, ITPR1, KCNJ11, KLHL40, KLHL41, KLKB1, KPNB1, KRT4, KRT81, LDB3, LDHA, LDLR, LILRB3, LINGO1, LMNB1, LMOD2, LMOD3, LOXL1, LOXL3, LRP6, LRPPRC, LRRC17, LRRC59, LYAR, LYN, M6PR, MAFF, MAL, MANF, MIPEP, MMP11, MMP25, MMP3, MMP8, MOB1A, MOB3A, MRTO4, MSC, MSX1, MTHFD1L, MTHFD2, MYBPC1, MYBPH, MYF6, MYH1, MYH2, MYH3, MYH6, MYH7, MYH8, MYL1, MYL11, MYL2, MYL3, MYLK2, MYO15A, MYO18B, MYOM1, MYOM2, MYOM3, MYOT, MYOZ1, MYOZ2, MZT2B, NARS1, NAT10, NDRG1, NEB, NECTIN3, NELL1, NELL2, NFIB, NFIL3, NHERF2, NLRC4, NLRP12, NMNAT3, NOLC1, NPHS1, NPTX1, NR1D1, NRAP, NRP2, NTNG1, OAS2, OLFML2B, OLR1, ORM1, OSBPL6, OSGEPL1, OSMR, P2RY13, PAEP, PAK1IP1, PARP9, PCOLCE2, PDE4B, PDGFRA, PDSS1, PENK, PER1, PERM1, PGAM2, PHLDA1, PHYHD1, PI3, PIK3AP1, PITRM1, PIWIL1, PKHD1L1, PLAUR, PLEK, PLK1, PLN, PNO1, PPA1, PPP1R27, PPP1R3A, PRKCQ, PROCR, PRPS1, PRPS2, PRR16, PTAFR, PTGES, PTX3, PYGM, RAB42, RAB44, RAB8B, RAMP2, RAMP3, RASGRP2, RASSF2, RDH13, RDH5, REG3G, RETN, RFTN1, RGS18, RIGI, RND1, RRN3, RRP15, RRP9, RRS1, RTTN, RUNX1, RUVBL1, RYR1, SAA4, SAMSN1, SBK2, SDC4, SELE, SELENBP1, SELP, SEPTIN9, SERPINA3, SERPINB6, SERPINE1, SERPINH1, SGCA, SHISA6, SHMT2, SIRPB1, SLA, SLC18B1, SLC1A5, SLC33A2, SLC38A1, SLC39A14, SLC43A2, SLC7A1, SLC7A4, SLC8A1, SLCO1A2, SLCO4A1, SLPI, SMPX, SOCS3, SOD2, SRGN, ST6GALNAC1, STAC3, STAR, STARD9, STAT1, STAT3, STEAP3, STEAP4, STK3, STK40, SULF1, SYCE3, SYNCRIP, SYPL2, TARS1, TAT, TBX6, TCAP, TCEA3, TEAD4, THBS1, THBS2, TIMP1, TLR2, TMEM132A, TMEM91, TMOD4, TMPRSS11D, TNFAIP6, TNNC1, TNNC2, TNNI1, TNNI2, TNNT3, TNXB, TRDN, TREM1, TRIM54, TRIM72, TSPAN7, TTC27, TTN, TUBB, TUBB6, TXLNB, UBR1, UCK2, UGDH, UHMK1, UPP1, UTP20, WARS1, WDR77, WTIP, XBP1, XIRP1, XIRP2, YARS1, YPEL3, ZBTB16, ZC3H12A, ZFR2, ZNF362
Column: 41598_2020_63275_MOESM8_ESM.xlsx-6hx0h-Label
Caption: S Table 07

Genes (217): ABRA, ACOD1, ACTA1, ACTN2, ADAMTS4, ADAMTS5, ADAMTS8, ADAMTS9, AFG2A, ANKRD1, APOBEC2, APOBEC3A, ASB10, ASPN, ATP2A1, B4GALNT4, BCL3, BCO1, BMAL2, C1QL1, C3, CA3, CACNA1D, CACNA1S, CAMP, CARHSP1, CASQ1, CATSPER3, CAV3, CCDC86, CCL7, CCR7, CD300A, CDC6, CDO1, CHAF1B, CKM, CLEC3B, CLEC4E, CLK1, CMYA5, COTL1, COX10, COX6A2, CSF3R, CSRP3, CTSL, CXCL10, CXCL12, CXCR2, DAW1, DBP, DCTPP1, DDIT4L, DDX51, DDX54, DDX56, DDX60, DHRS7C, DHX58, DPH5, EIF2AK2, EMCN, ENO3, ENTPD4, EPHX1, EPSTI1, ETV6, F12, FBXO17, FBXO27, FCAR, FCN2, FGG, FGL1, FIBIN, FOSL1, FRZB, FSCN1, GBP2, GBP3, GLT8D2, GNL3, GSTM4, GYG1, HCAR2, HELLS, HERC5, HERC6, HK3, HSD11B1, HSPA6, HSPB8, IFI35, IFI44, IFI44L, IFIH1, IFIT1, IFIT3, IFITM1, IFITM2, IL13RA1, IL1B, IL1RN, IPO4, IRF7, IRF9, ISG15, ISG20, ISL1, ITM2A, KLHL41, KRT16, KRT4, KRT6B, LILRB3, LMO3, LMOD2, LMOD3, LTBP1, MCM5, MMP8, MRTO4, MTHFD1L, MX1, MYBPC1, MYH1, MYH3, MYH7, MYH8, MYL11, MYL2, MYL3, MYLK2, MYOM3, MYOT, MYOZ1, MYOZ2, NEB, NGF, NLRC4, NOLC1, NOTUM, NPHS1, NR1D1, NRAP, NTNG1, OAS1, OAS2, OASL, ORM1, PAEP, PARP9, PDGFRL, PDSS1, PENK, PER1, PER2, PGAM2, PGAM4, PIWIL1, PLAC8, PLAUR, PPP1R3A, PRR16, PTPN1, PTX3, PYGM, RAD54L, RBPJ, RETN, RGS18, RIGI, RPL7, RUVBL1, RYR1, S100A2, SAA4, SAMD9L, SELENBP1, SERPINB6, SGCA, SGCE, SLC39A14, SLPI, SMPX, SOCS3, SOD2, STAT1, STEAP3, STEAP4, TCAP, TFF3, TG, TIMP1, TLR2, TMOD4, TNNC1, TNNC2, TNNI1, TNNI2, TNNT3, TNXB, TPM4, TREM1, TRIM54, TTC27, TTN, TUBB6, UCK2, UPP1, WDR36, XAF1, XIRP2, YARS1, ZNF593, ZWILCH
Column: 41598_2020_63275_MOESM8_ESM.xlsx-12hx0h-Label
Caption: S Table 07

Genes (383): ABCC3, ABCF2, ABCG2, ABLIM3, ABRA, ACOD1, ACTA1, ACTN2, ADAMDEC1, ADAMTS1, ADAMTS4, ADAMTS5, ADAMTS8, ADAMTS9, ADGRE3, AEN, AFG2A, AGO2, AKR1C3, ALDH1A3, AMPD1, AMPD2, AMZ1, ANGPTL1, ANKRD1, ANKRD13D, ANKRD23, ANKRD33, ANKRD42, APOBEC2, AQP7, ARG2, ARHGAP26, ARID5B, ARSJ, ATP2A1, AVL9, BATF3, BCL3, BTBD6, C1QTNF2, C1QTNF7, CA3, CABP2, CACNA1D, CACNA1S, CAD, CALR, CAMP, CAND2, CAPSL, CASP4, CASQ1, CAV3, CCDC190, CCDC86, CCL7, CCR7, CD163, CD248, CD300A, CD34, CD38, CD46, CDC42SE2, CDH15, CDO1, CEMIP2, CFB, CGA, CHCHD4, CHSY1, CKM, CLEC3B, CLPB, CMYA5, COTL1, COX10, COX6A2, CRYM, CSF2RB, CSF3, CSF3R, CSRNP1, CSRP3, CTHRC1, CTSL, CTSW, CTXN3, CXCL6, CXCL8, CXCR2, CYCS, CYP21A2, CYP7B1, DBP, DDIT4L, DDO, DDX10, DDX18, DDX21, DDX27, DDX54, DDX56, DHRS7C, DIPK1B, DKC1, DOHH, DPH5, DUSP2, EAF1, EAF2, EBNA1BP2, EIF2AK2, EMCN, EMP1, ENO3, EPSTI1, ETV6, EXD3, F12, FAM13C, FCAR, FCN2, FOSL1, FPR2, FSCN1, FXYD1, G3BP1, GADL1, GDA, GDPD3, GEMIN5, GLI1, GLT8D2, GNL3, GPM6B, GRWD1, GTPBP4, GYG1, HAS2, HCAR2, HIGD1B, HIPK2, HMOX1, HOXB5, HRH2, HS6ST1, HSP90B1, HSPA5, HSPA6, HSPA8, HSPD1, HYOU1, IARS1, IDH3A, IDNK, IFI35, IFIT1, IFIT3, IGFBP4, IGSF6, IL13RA1, IL1B, IL1R1, IL1RN, IL6, IL6ST, IRF9, ISG15, ITGA1, ITPR1, KANK3, KLHL40, KLHL41, KLKB1, KPNB1, KRT4, LAYN, LDB3, LDLR, LMNB1, LMOD2, LMOD3, LOXL1, LOXL3, LRP6, LRPPRC, LRRC17, LRRC59, LRRN4CL, LYAR, LYN, M6PR, MAFF, MAN1A1, MANF, MEDAG, MEIS3, MEOX2, MIDN, MIPEP, MMP11, MMP3, MMP8, MORN5, MRGPRX3, MRTO4, MSC, MSX1, MTHFD1L, MTHFD2, MYBPC1, MYBPH, MYF6, MYH1, MYH2, MYH3, MYH6, MYH7, MYH8, MYL1, MYL11, MYL2, MYL3, MYLK2, MYO15A, MYO18B, MYOM1, MYOM2, MYOT, MYOZ1, MYOZ2, NARS1, NAT10, NEB, NELL1, NELL2, NFIB, NFIL3, NHERF2, NLRC4, NLRP12, NMNAT3, NOLC1, NR1D1, NRAP, NTNG1, OAS2, ODAD1, OLFML2B, OLR1, ORM1, OSMR, PAEP, PAK1IP1, PARP9, PDE4B, PDGFRA, PENK, PER1, PGAM2, PHYHD1, PIK3AP1, PITRM1, PIWIL1, PKHD1L1, PLEK, PLK1, PLSCR2, PLSCR4, PNO1, PPA1, PPP1R3A, PROCR, PRPS1, PRPS2, PRR16, PTAFR, PTP4A1, PTX3, PYGM, RAB42, RAB8B, RAMP2, RAMP3, RDH13, RDH5, REG3G, RETN, RGS18, RIGI, RND1, RRP15, RRS1, RUNX1, RUVBL1, RYR1, SAA4, SAMSN1, SBK2, SCUBE1, SDC4, SELE, SELP, SERPINB6, SERPINE1, SERPINH1, SFXN1, SFXN2, SGCA, SHMT2, SHPK, SLC18B1, SLC1A5, SLC2A4RG, SLC33A2, SLC39A14, SLC43A2, SLC4A7, SLC7A1, SLC8A1, SLCO1A2, SLCO4A1, SLPI, SMIM3, SMPX, SOCS3, SOD2, SRGN, ST6GALNAC1, STAC3, STAR, STARD9, STAT1, STAT3, STEAP3, STEAP4, STK40, SULF1, SULT1C4, SYNCRIP, TARS1, TCAP, TCEAL7, TEAD4, TIMP1, TLR2, TMEM132A, TMOD4, TNFAIP6, TNIP3, TNNC1, TNNC2, TNNI1, TNNI2, TNNT3, TREM1, TRIM54, TSLIG3C, TTC27, TTN, TUBB6, TXLNB, UBR1, UCK2, UGDH, UTP20, VAT1L, WARS1, WDR77, WTIP, XBP1, XIRP2, YARS1, YPEL3, ZBTB16, ZC3H12A, ZFR2, ZNF362, ZNF577, ZNF581, ZP4
Column: 41598_2020_63275_MOESM7_ESM.xlsx-6hx0h-gene
Caption: S Table 06

Genes (240): ABCA8, ABRA, ACOD1, ACTA1, ACTN2, ADAMTS4, ADAMTS5, ADAMTS8, ADAMTS9, AFG2A, ANGPTL1, ANKRD1, APOBEC2, APOBEC3A, ASB10, ASPN, ATP2A1, AVL9, B4GALNT4, BCL3, BCO1, BMAL2, C1QTNF2, C3, CA3, CACNA1D, CACNA1S, CAMP, CARHSP1, CASQ1, CATSPER3, CAV3, CCDC86, CCL7, CCR7, CD300A, CDC6, CDO1, CHAF1B, CKM, CLEC3B, CLEC4E, CLK1, CMYA5, COTL1, COX10, COX6A2, CSF3R, CSRP3, CTSL, CXCL10, CXCL12, CXCR2, DAW1, DBP, DDIT4L, DDX51, DDX54, DDX56, DDX60, DHRS7C, DHX58, DPH5, DUSP26, EAF2, EIF2AK2, EMCN, ENO3, ENTPD4, EPHX1, EPSTI1, ETV6, F12, FBXO17, FBXO27, FCN2, FGG, FGL1, FOSL1, FRZB, FSCN1, GBP2, GBP3, GLT8D2, GNL3, GSTM4, GYG1, HCAR2, HELLS, HERC5, HERC6, HK3, HSD11B1, HSPA6, HSPB8, IFI35, IFI44, IFI44L, IFIH1, IFIT1, IFIT3, IFITM1, IFITM2, IGSF10, IL13RA1, IL1B, IL1RN, IPO4, IRF7, IRF9, ISG15, ISG20, ISL1, ITM2A, KLHL41, KRT16, KRT4, LMO3, LMOD2, LMOD3, LPGAT1, LRRC59, LTBP1, MCM5, MMP8, MRGPRX3, MRTO4, MTHFD1L, MX1, MYBPC1, MYH1, MYH3, MYH7, MYH8, MYL11, MYL2, MYL3, MYLK2, MYOM3, MYOT, MYOZ1, MYOZ2, NEB, NELL2, NFATC4, NGF, NLRC4, NOLC1, NOTUM, NPHS1, NR1D1, NRAP, NTNG1, OAS1, OAS2, OASL, ORM1, PAEP, PARP9, PDGFRL, PDSS1, PENK, PER1, PER2, PGAM2, PGAM4, PIWIL1, PLAC8, PLAUR, PLSCR4, PODN, PPP1R3A, PRKCQ, PROCR, PRR16, PRR5, PTPN1, PTX3, PYGM, RAD54L, RBPJ, RERGL, RETN, RGS18, RIGI, RUVBL1, RYR1, S100A2, SAA4, SAMD9L, SELENBP1, SERPINB6, SGCA, SGCE, SH3BGR, SLC35A4, SLC39A14, SLC4A7, SLCO4A1, SLPI, SMPX, SOCS3, SOD2, STAT1, STEAP3, STEAP4, TCAF2, TCAP, TCEAL7, TEAD4, TFF3, TG, TIMP1, TLR2, TMEM178A, TMOD4, TNIP3, TNNC1, TNNC2, TNNI1, TNNI2, TNNT3, TPM4, TPPP3, TREM1, TRIM54, TSC22D3, TTC27, TTN, TUBB6, UCK2, UPP1, WDR36, XAF1, XIRP2, YARS1, ZNF114, ZNF577, ZNF593, ZWILCH
Column: 41598_2020_63275_MOESM7_ESM.xlsx-12hx0h-gene
Caption: S Table 06

Genes (534): AARS2, ABCB1, ABCC3, ABCF2, ABCG2, ABLIM3, ABRA, ACE, ACKR4, ACOD1, ACSM4, ACTA1, ACTN1, ACTN2, ADAM19, ADAM9, ADAMDEC1, ADAMTS1, ADAMTS4, ADAMTS5, ADAMTS8, ADAMTS9, ADGRE3, AEN, AFG2A, AGO2, AKR1C3, ALDH1A3, ALPL, AMPD1, AMPD2, AMZ1, ANGPT2, ANGPTL1, ANKRD1, ANKRD13D, ANKRD2, ANKRD23, ANKRD33, ANKRD42, ANXA1, APOBEC2, AQP7, ARG2, ARHGAP26, ARHGAP36, ARHGEF25, ARID5B, ARSJ, ASB10, ATP2A1, AVL9, B4GALNT4, BASP1, BATF3, BCL3, BCO1, BIRC3, BTBD6, C10orf71, C1QTNF2, C1QTNF7, C5AR1, CA3, CABP2, CACNA1D, CACNA1S, CAD, CALR, CAMP, CAND2, CAPSL, CASP3, CASP4, CASQ1, CAV3, CCDC190, CCDC86, CCL7, CCR7, CD163, CD163L1, CD248, CD300A, CD300LF, CD300LG, CD34, CD38, CD46, CDAN1, CDC42SE2, CDH15, CDH3, CDO1, CEMIP2, CFB, CGA, CHCHD4, CHP2, CHRM1, CHSY1, CKAP4, CKM, CLDN15, CLEC2L, CLEC3B, CLEC4G, CLGN, CLPB, CMYA5, CNDP1, COTL1, COX10, COX4I2, COX6A2, CPNE8, CRACR2B, CRISPLD2, CRYM, CSF2RB, CSF3, CSF3R, CSRNP1, CSRP3, CTHRC1, CTPS1, CTSL, CTSW, CTXN3, CXCL1, CXCL6, CXCL8, CXCR2, CYBRD1, CYCS, CYP21A2, CYP7B1, DBP, DDIT4L, DDO, DDX10, DDX18, DDX21, DDX27, DDX54, DDX56, DEPP1, DGKG, DHRS7C, DIPK1B, DKC1, DOHH, DPH5, DUS3L, DUSP2, DYSF, EAF1, EAF2, EBNA1BP2, EDNRB, EFHD1, EIF2AK2, EIF5A2, EMCN, EMP1, ENO3, EPSTI1, ETV6, EXD3, F12, FAM111B, FAM13C, FAM162B, FBXO17, FCAR, FCN2, FGF7, FIBIN, FITM1, FNDC3B, FOSL1, FOXN4, FOXO6, FOXS1, FPR2, FSCN1, FXYD1, G3BP1, GADL1, GDA, GDPD3, GEMIN5, GLI1, GLT8D2, GNL3, GPATCH4, GPM6B, GRWD1, GTPBP4, GXYLT2, GYG1, HAS2, HCAR2, HES7, HGH1, HIGD1B, HIPK2, HMOX1, HOXB5, HOXC11, HRH2, HS6ST1, HSP90B1, HSPA5, HSPA6, HSPA8, HSPD1, HYI, HYOU1, IARS1, IDH3A, IDNK, IFI35, IFIT1, IFIT3, IFIT5, IGFBP4, IGSF10, IGSF6, IL13RA1, IL18RAP, IL1B, IL1R1, IL1RN, IL4R, IL6, IL6ST, IL7R, IRF9, ISG15, ISL1, ITGA1, ITPKA, ITPR1, JPT2, KANK3, KCNH4, KCNJ11, KLHL40, KLHL41, KLKB1, KPNB1, KRT4, KRT81, LAYN, LDB3, LDHA, LDLR, LILRB3, LINGO1, LMNB1, LMOD2, LMOD3, LOXL1, LOXL3, LRP6, LRPPRC, LRRC17, LRRC59, LRRN4CL, LYAR, LYN, M6PR, MAFF, MAL, MAN1A1, MANF, MEDAG, MEIS3, MEOX2, MEP1B, MIDN, MIPEP, MLYCD, MMP11, MMP25, MMP3, MMP8, MOB1A, MOB3A, MORN5, MRGPRF, MRGPRX3, MRTO4, MSC, MSX1, MTHFD1L, MTHFD2, MYBPC1, MYBPH, MYF6, MYH1, MYH2, MYH3, MYH6, MYH7, MYH8, MYL1, MYL11, MYL2, MYL3, MYLK2, MYO15A, MYO18B, MYOM1, MYOM2, MYOM3, MYOT, MYOZ1, MYOZ2, MZT2B, NARS1, NAT10, NDRG1, NEB, NECTIN3, NELL1, NELL2, NFIB, NFIL3, NHERF2, NLRC4, NLRP12, NMNAT3, NOLC1, NPHS1, NPTX1, NR1D1, NRAP, NRP2, NTNG1, OAS2, ODAD1, OLFML2B, OLR1, ORM1, OSBPL6, OSGEPL1, OSMR, P2RY13, PAEP, PAK1IP1, PARP9, PCOLCE2, PDE4B, PDGFRA, PDSS1, PENK, PER1, PERM1, PGAM2, PHLDA1, PHYHD1, PHYHIPL, PI3, PIK3AP1, PITRM1, PIWIL1, PKHD1L1, PLAUR, PLEK, PLK1, PLN, PLSCR2, PLSCR4, PNO1, POU2AF3, PPA1, PPP1R27, PPP1R3A, PRKCQ, PROCR, PRPS1, PRPS2, PRR16, PTAFR, PTGES, PTP4A1, PTX3, PYGM, RAB42, RAB44, RAB8B, RAMP2, RAMP3, RASGRP2, RASSF2, RDH13, RDH5, REG3G, RETN, RFTN1, RGS18, RIGI, RND1, RRN3, RRP15, RRP9, RRS1, RTTN, RUNX1, RUVBL1, RYR1, SAA4, SAMSN1, SBK2, SCUBE1, SDC4, SELE, SELENBP1, SELP, SEPTIN9, SERPINA3, SERPINB6, SERPINE1, SERPINH1, SFXN1, SFXN2, SGCA, SH2D5, SHISA6, SHMT2, SHPK, SIRPB1, SLA, SLC18B1, SLC1A5, SLC2A4RG, SLC33A2, SLC35F2, SLC38A1, SLC39A14, SLC43A2, SLC4A7, SLC7A1, SLC7A4, SLC8A1, SLCO1A2, SLCO4A1, SLPI, SMIM3, SMPX, SNX31, SOCS3, SRGN, ST6GALNAC1, STAC3, STAR, STARD9, STAT1, STAT3, STEAP3, STEAP4, STK3, STK40, STYXL2, SULF1, SULT1C4, SYCE3, SYNCRIP, SYPL2, TARS1, TAT, TBX6, TCAF2, TCAP, TCEA3, TCEAL7, TEAD4, THBS1, THBS2, TIMP1, TLR2, TMEM132A, TMEM177, TMEM210, TMEM91, TMOD4, TMPRSS11D, TNFAIP6, TNIP3, TNNC1, TNNC2, TNNI1, TNNI2, TNNT3, TNXB, TRDN, TREM1, TRIM54, TRIM72, TRPM6, TSLIG3C, TSPAN7, TTC27, TTN, TUBB, TUBB6, TXLNB, UBR1, UCK2, UGDH, UHMK1, UPK3B, UPP1, USHBP1, UTP20, VAT1L, VWA5B1, WARS1, WDR77, WTIP, XBP1, XIRP1, XIRP2, YARS1, YPEL3, ZBTB16, ZC3H12A, ZFR2, ZNF362, ZNF577, ZNF581, ZP4
Column: 41598_2020_63275_MOESM4_ESM.xlsx-DEGs_6hx0h-gene_id
Caption: S Table 03

Genes (534): AARS2, ABCB1, ABCC3, ABCF2, ABCG2, ABLIM3, ABRA, ACE, ACKR4, ACOD1, ACSM4, ACTA1, ACTN1, ACTN2, ADAM19, ADAM9, ADAMDEC1, ADAMTS1, ADAMTS4, ADAMTS5, ADAMTS8, ADAMTS9, ADGRE3, AEN, AFG2A, AGO2, AKR1C3, ALDH1A3, ALPL, AMPD1, AMPD2, AMZ1, ANGPT2, ANGPTL1, ANKRD1, ANKRD13D, ANKRD2, ANKRD23, ANKRD33, ANKRD42, ANXA1, APOBEC2, AQP7, ARG2, ARHGAP26, ARHGAP36, ARHGEF25, ARID5B, ARSJ, ASB10, ATP2A1, AVL9, B4GALNT4, BASP1, BATF3, BCL3, BCO1, BIRC3, BTBD6, C10orf71, C1QTNF2, C1QTNF7, C5AR1, CA3, CABP2, CACNA1D, CACNA1S, CAD, CALR, CAMP, CAND2, CAPSL, CASP3, CASP4, CASQ1, CAV3, CCDC190, CCDC86, CCL7, CCR7, CD163, CD163L1, CD248, CD300A, CD300LF, CD300LG, CD34, CD38, CD46, CDAN1, CDC42SE2, CDH15, CDH3, CDO1, CEMIP2, CFB, CGA, CHCHD4, CHP2, CHRM1, CHSY1, CKAP4, CKM, CLDN15, CLEC2L, CLEC3B, CLEC4G, CLGN, CLPB, CMYA5, CNDP1, COTL1, COX10, COX4I2, COX6A2, CPNE8, CRACR2B, CRISPLD2, CRYM, CSF2RB, CSF3, CSF3R, CSRNP1, CSRP3, CTHRC1, CTPS1, CTSL, CTSW, CTXN3, CXCL1, CXCL6, CXCL8, CXCR2, CYBRD1, CYCS, CYP21A2, CYP7B1, DBP, DDIT4L, DDO, DDX10, DDX18, DDX21, DDX27, DDX54, DDX56, DEPP1, DGKG, DHRS7C, DIPK1B, DKC1, DOHH, DPH5, DUS3L, DUSP2, DYSF, EAF1, EAF2, EBNA1BP2, EDNRB, EFHD1, EIF2AK2, EIF5A2, EMCN, EMP1, ENO3, EPSTI1, ETV6, EXD3, F12, FAM111B, FAM13C, FAM162B, FBXO17, FCAR, FCN2, FGF7, FIBIN, FITM1, FNDC3B, FOSL1, FOXN4, FOXO6, FOXS1, FPR2, FSCN1, FXYD1, G3BP1, GADL1, GDA, GDPD3, GEMIN5, GLI1, GLT8D2, GNL3, GPATCH4, GPM6B, GRWD1, GTPBP4, GXYLT2, GYG1, HAS2, HCAR2, HES7, HGH1, HIGD1B, HIPK2, HMOX1, HOXB5, HOXC11, HRH2, HS6ST1, HSP90B1, HSPA5, HSPA6, HSPA8, HSPD1, HYI, HYOU1, IARS1, IDH3A, IDNK, IFI35, IFIT1, IFIT3, IFIT5, IGFBP4, IGSF10, IGSF6, IL13RA1, IL18RAP, IL1B, IL1R1, IL1RN, IL4R, IL6, IL6ST, IL7R, IRF9, ISG15, ISL1, ITGA1, ITPKA, ITPR1, KANK3, KCNH4, KCNJ11, KLHL40, KLHL41, KLKB1, KPNB1, KRT4, KRT81, LAYN, LDB3, LDHA, LDLR, LILRB3, LINGO1, LMNB1, LMOD2, LMOD3, LOXL1, LOXL3, LRP6, LRPPRC, LRRC17, LRRC59, LRRN4CL, LYAR, LYN, M6PR, MAFF, MAL, MAN1A1, MANF, MEDAG, MEIS3, MEOX2, MEP1B, MIDN, MIPEP, MLYCD, MMP11, MMP25, MMP3, MMP8, MOB1A, MOB3A, MORN5, MRGPRF, MRGPRX3, MRTO4, MSC, MSX1, MTHFD1L, MTHFD2, MYBPC1, MYBPH, MYF6, MYH1, MYH2, MYH3, MYH6, MYH7, MYH8, MYL1, MYL11, MYL2, MYL3, MYLK2, MYO15A, MYO18B, MYOM1, MYOM2, MYOM3, MYOT, MYOZ1, MYOZ2, MZT2B, NARS1, NAT10, NDRG1, NEB, NECTIN3, NELL1, NELL2, NFIB, NFIL3, NHERF2, NLRC4, NLRP12, NMNAT3, NOLC1, NPHS1, NPTX1, NR1D1, NRAP, NRP2, NTNG1, OAS2, ODAD1, OLFML2B, OLR1, ORM1, OSBPL6, OSGEPL1, OSMR, P2RY13, PAEP, PAK1IP1, PARP9, PCOLCE2, PDE4B, PDGFRA, PDSS1, PENK, PER1, PERM1, PGAM2, PHLDA1, PHYHD1, PHYHIPL, PI3, PIK3AP1, PIK3R6, PITRM1, PIWIL1, PKHD1L1, PLAUR, PLEK, PLK1, PLN, PLSCR2, PLSCR4, PNO1, POU2AF3, PPA1, PPP1R27, PPP1R3A, PRKCQ, PROCR, PRPS1, PRPS2, PRR16, PTAFR, PTGES, PTP4A1, PTX3, PYGM, RAB42, RAB44, RAB8B, RAMP2, RAMP3, RASGRP2, RASSF2, RDH13, RDH5, REG3G, RETN, RFTN1, RGS18, RIGI, RND1, RRN3, RRP15, RRP9, RRS1, RTTN, RUNX1, RUVBL1, RYR1, SAA4, SAMSN1, SBK2, SCUBE1, SDC4, SELE, SELENBP1, SELP, SEPTIN9, SERPINA3, SERPINB6, SERPINE1, SERPINH1, SFXN1, SFXN2, SGCA, SH2D5, SHISA6, SHMT2, SHPK, SIRPB1, SLA, SLC18B1, SLC1A5, SLC2A4RG, SLC33A2, SLC35F2, SLC38A1, SLC39A14, SLC43A2, SLC4A7, SLC7A1, SLC7A4, SLC8A1, SLCO1A2, SLCO4A1, SLPI, SMIM3, SMPX, SNX31, SOCS3, SOD2, SRGN, ST6GALNAC1, STAC3, STAR, STARD9, STAT1, STAT3, STEAP3, STEAP4, STK3, STK40, SULF1, SULT1C4, SYCE3, SYNCRIP, SYPL2, TARS1, TAT, TBX6, TCAF2, TCAP, TCEA3, TCEAL7, TEAD4, THBS1, THBS2, TIMP1, TLR2, TMEM132A, TMEM177, TMEM210, TMEM91, TMOD4, TMPRSS11D, TNFAIP6, TNIP3, TNNC1, TNNC2, TNNI1, TNNI2, TNNT3, TNXB, TRDN, TREM1, TRIM54, TRIM72, TRPM6, TSLIG3C, TSPAN7, TTC27, TTN, TUBB, TUBB6, TXLNB, UBR1, UCK2, UGDH, UHMK1, UPK3B, UPP1, USHBP1, UTP20, VAT1L, VWA5B1, WARS1, WDR77, WTIP, XBP1, XIRP1, XIRP2, YARS1, YPEL3, ZBTB16, ZC3H12A, ZFR2, ZNF362, ZNF577, ZNF581, ZP4
Column: 41598_2020_63275_MOESM4_ESM.xlsx-DEGs_6hx0h-symbol
Caption: S Table 03

Genes (498): AARS2, ABCB1, ABCC3, ABCF2, ABCG2, ABLIM3, ABRA, ACKR4, ACOD1, ACTA1, ACTN1, ACTN2, ADAM19, ADAM9, ADAMDEC1, ADAMTS1, ADAMTS4, ADAMTS5, ADAMTS8, ADAMTS9, ADGRE3, AEN, AFG2A, AGO2, AKR1C3, ALDH1A3, ALPL, AMPD1, AMPD2, AMZ1, ANGPT2, ANGPTL1, ANKRD1, ANKRD13D, ANKRD2, ANKRD23, ANKRD33, ANKRD42, APOBEC2, AQP7, ARG2, ARHGAP26, ARHGAP36, ARHGEF25, ARID5B, ARSJ, ASB10, ATP2A1, AVL9, B4GALNT4, BASP1, BATF3, BCL3, BCO1, BIRC3, BTBD6, C1QTNF2, C1QTNF7, C5AR1, CA3, CABP2, CACNA1D, CACNA1S, CAD, CALR, CAND2, CAPSL, CASP3, CASP4, CASQ1, CAV3, CCDC190, CCDC86, CCL2, CCR7, CD163, CD163L1, CD248, CD300LD, CD300LG, CD34, CD38, CDAN1, CDC42SE2, CDH15, CDH3, CDO1, CEMIP2, CGA, CHCHD4, CHP2, CHRM1, CHSY1, CKAP4, CKM, CLDN15, CLEC2L, CLEC3B, CLGN, CLPB, CMYA5, CNDP1, COTL1, COX10, COX4I2, COX6A2, CPNE8, CRACR2B, CRISPLD2, CRYM, CSF3, CSF3R, CSRNP1, CSRP3, CTHRC1, CTPS1, CTSL, CTSW, CTXN3, CXCL6, CXCL8, CYBRD1, CYCS, CYP21A2, CYP7B1, DBP, DDIT4L, DDO, DDX10, DDX18, DDX21, DDX27, DDX54, DDX56, DEPP1, DGKG, DHRS7C, DIPK1B, DKC1, DOHH, DPH5, DUS3L, DUSP2, DYSF, EAF1, EAF2, EBNA1BP2, EDNRB, EIF2AK2, EIF5A2, EMCN, EMP1, ENO3, EPSTI1, ETV6, EXD3, F12, FAM111B, FAM13C, FAM162B, FBXO17, FCAR, FGF7, FIBIN, FITM1, FNDC3B, FOSL1, FOXN4, FOXO6, FOXS1, FSCN1, FXYD1, G3BP1, GADL1, GDA, GDPD3, GEMIN5, GLI1, GLT8D2, GNL3, GPATCH4, GPM6B, GRWD1, GTPBP4, GXYLT2, GYG1, HAS2, HES7, HGH1, HIGD1B, HIPK2, HMOX1, HOXB5, HOXC11, HRH2, HS6ST1, HSP90B1, HSPA5, HSPA6, HSPA8, HSPD1, HYI, HYOU1, IARS1, IDH3A, IDNK, IFI35, IFIT1, IFIT5, IGFBP4, IGSF10, IGSF6, IL13RA1, IL18RAP, IL1B, IL1R1, IL1RN, IL4R, IL6, IL6ST, IL7R, IRF9, ISG15, ISL1, ITGA1, ITPKA, ITPR1, KANK3, KCNH4, KCNJ11, KLHL40, KLHL41, KLKB1, KPNB1, KRT4, LAYN, LDB3, LDHA, LDLR, LINGO1, LMNB1, LMOD2, LMOD3, LOXL1, LOXL3, LRP6, LRPPRC, LRRC17, LRRC59, LRRN4CL, LYAR, LYN, M6PR, MAFF, MAN1A1, MANF, MEDAG, MEIS3, MEOX2, MEP1B, MIA, MIDN, MIPEP, MMP11, MMP25, MMP3, MMP8, MOB1A, MOB3A, MORN5, MRGPRF, MRTO4, MSC, MSX1, MTHFD1L, MTHFD2, MYBPC1, MYBPH, MYF6, MYH1, MYH2, MYH3, MYH7, MYH8, MYL1, MYL11, MYL2, MYL3, MYLK2, MYO15A, MYO18B, MYOM1, MYOM2, MYOT, MYOZ1, MYOZ2, NARS1, NAT10, NDRG1, NEB, NECTIN3, NELL1, NELL2, NFIB, NFIL3, NHERF2, NLRC4, NLRP12, NMNAT3, NOLC1, NPHS1, NPTX1, NR1D1, NRAP, NRP2, NTNG1, OAS2, ODAD1, OLFML2B, OLR1, OSBPL6, OSGEPL1, OSMR, P2RY13, PAK1IP1, PARP9, PCOLCE2, PDE4B, PDGFRA, PDSS1, PENK, PER1, PERM1, PGAM2, PHLDA1, PHYHD1, PHYHIPL, PI3, PIK3AP1, PIK3R6, PITRM1, PIWIL1, PKHD1L1, PLAUR, PLEK, PLK1, PLN, PLSCR4, PNO1, POU2AF3, PPA1, PPP1R27, PPP1R3A, PRKCQ, PROCR, PRPS1, PRPS2, PRR16, PTAFR, PTGES, PTP4A1, PTX3, PYGM, RAB42, RAB44, RAB8B, RAMP2, RAMP3, RASGRP2, RASSF2, RDH13, RDH5, RETN, RFTN1, RGS18, RIGI, RND1, RRN3, RRP15, RRP9, RRS1, RTTN, RUNX1, RUVBL1, RYR1, SAMSN1, SBK2, SCUBE1, SDC4, SELE, SELENBP1, SELP, SEPTIN9, SERPINA3, SERPINB6, SERPINE1, SERPINH1, SFXN1, SFXN2, SGCA, SH2D5, SHISA6, SHMT2, SHPK, SLA, SLC18B1, SLC1A5, SLC2A4RG, SLC33A2, SLC35F2, SLC38A1, SLC39A14, SLC43A2, SLC4A7, SLC7A1, SLCO1A2, SLCO4A1, SLPI, SMIM3, SMPX, SNX31, SOCS3, SOD2, SRGN, ST6GALNAC1, STAC3, STAR, STAT1, STAT3, STEAP3, STEAP4, STK3, STK40, SULF1, SULT1C4, SYCE3, SYNCRIP, SYPL2, TARS1, TAT, TBX6, TCAF2, TCAP, TCEA3, TCEAL7, TEAD4, THBS1, THBS2, TLR2, TMEM132A, TMEM177, TMEM210, TMEM91, TMOD4, TMPRSS11D, TNFAIP6, TNIP3, TNNC1, TNNC2, TNNI1, TNNI2, TNNT3, TNXB, TRDN, TREM1, TRIM54, TRIM72, TRPM6, TSLIG3C, TTC27, TTN, TUBB, TUBB6, TXLNB, UBR1, UCK2, UGDH, UHMK1, UPK3B, UPP1, USHBP1, UTP20, VAT1L, VWA5B1, WARS1, WDR77, WTIP, XBP1, XIRP2, YARS1, YPEL3, ZBTB16, ZC3H12A, ZFR2, ZNF362, ZNF577, ZNF581, ZP4
Column: 41598_2020_63275_MOESM4_ESM.xlsx-DEGs_6hx0h-symbol_spec
Caption: S Table 03

Genes (254): ABCA8, ABRA, ACOD1, ACTA1, ACTN2, ADAMTS4, ADAMTS5, ADAMTS8, ADAMTS9, AFG2A, ANGPTL1, ANKRD1, APOBEC2, APOBEC3A, ASB10, ASPN, ATP2A1, AVL9, B4GALNT4, BCL3, BCO1, BMAL2, C1QL1, C1QTNF2, C1QTNF7, C3, CA3, CACNA1D, CACNA1S, CAMP, CARHSP1, CASQ1, CATSPER3, CAV3, CCDC86, CCL7, CCR7, CD163L1, CD300A, CDC6, CDO1, CHAF1B, CKM, CLEC3B, CLEC4E, CLK1, CMYA5, COTL1, COX10, COX6A2, CSF3R, CSRP3, CTSL, CXCL10, CXCL12, CXCR2, DAW1, DBP, DCTPP1, DDIT4L, DDX51, DDX54, DDX56, DDX60, DHRS7C, DHX58, DPH5, DUSP26, EAF2, EIF2AK2, EMCN, ENO3, ENTPD4, EPHX1, EPSTI1, ETV6, F12, FAM162B, FBXO17, FBXO27, FCAR, FCN2, FGG, FGL1, FIBIN, FOSL1, FRZB, FSCN1, GBP2, GBP3, GLT8D2, GNL3, GSTM4, GYG1, HCAR2, HELLS, HERC5, HERC6, HK3, HRH2, HSD11B1, HSPA6, HSPB8, IFI35, IFI44, IFI44L, IFIH1, IFIT1, IFIT3, IFITM1, IFITM2, IGSF10, IL13RA1, IL1B, IL1RN, IPO4, IRF7, IRF9, ISG15, ISG20, ISL1, ITM2A, KLHL15, KLHL41, KRT16, KRT4, KRT6B, LILRB3, LMO3, LMOD2, LMOD3, LPGAT1, LRRC59, LTBP1, MCM5, MMP8, MRGPRX3, MRTO4, MTHFD1L, MX1, MYBPC1, MYH1, MYH3, MYH7, MYH8, MYL11, MYL2, MYL3, MYLK2, MYOM3, MYOT, MYOZ1, MYOZ2, NEB, NELL2, NFATC4, NGF, NLRC4, NOLC1, NOTUM, NPHS1, NR1D1, NRAP, NTNG1, OAS1, OAS2, OASL, ORM1, PAEP, PARP9, PDGFRL, PDSS1, PENK, PER1, PER2, PGAM2, PGAM4, PIWIL1, PKHD1L1, PLAC8, PLAUR, PLSCR4, PODN, PPP1R3A, PRKCQ, PROCR, PRR16, PRR5, PTPN1, PTX3, PYGM, RAD54L, RBPJ, RERGL, RETN, RGS18, RIGI, RPL7, RUVBL1, RYR1, S100A2, SAA4, SAMD9L, SELENBP1, SERPINB6, SGCA, SGCE, SH3BGR, SLC35A4, SLC39A14, SLC4A7, SLCO4A1, SLPI, SMPX, SOCS3, STAT1, STEAP3, STEAP4, STYXL2, TCAF2, TCAP, TCEAL7, TEAD4, TFF3, TG, TIMP1, TLR2, TMEM178A, TMOD4, TNIP3, TNNC1, TNNC2, TNNI1, TNNI2, TNNT3, TNXB, TPM4, TPPP3, TREM1, TRIM54, TSC22D3, TTC27, TTN, TUBB6, UCK2, UPP1, WDR36, XAF1, XIRP2, YARS1, ZNF114, ZNF577, ZNF593, ZWILCH
Column: 41598_2020_63275_MOESM4_ESM.xlsx-DEGs_12hx0h-gene_id
Caption: S Table 03

Genes (255): ABCA8, ABRA, ACOD1, ACTA1, ACTN2, ADAMTS4, ADAMTS5, ADAMTS8, ADAMTS9, AFG2A, ANGPTL1, ANKRD1, APOBEC2, APOBEC3A, ASB10, ASPN, ATP2A1, AVL9, B4GALNT4, BCL3, BCO1, BMAL2, C1QL1, C1QTNF2, C1QTNF7, C3, CA3, CACNA1D, CACNA1S, CAMP, CARHSP1, CASQ1, CATSPER3, CAV3, CCDC86, CCL7, CCR7, CD163L1, CD300A, CDC6, CDO1, CHAF1B, CKM, CLEC3B, CLEC4E, CLK1, CMYA5, COTL1, COX10, COX6A2, CSF3R, CSRP3, CTSL, CXCL10, CXCL12, CXCR2, DAW1, DBP, DCTPP1, DDIT4L, DDX51, DDX54, DDX56, DDX60, DHRS7C, DHX58, DPH5, DUSP26, EAF2, EIF2AK2, EMCN, ENO3, ENTPD4, EPHX1, EPSTI1, ETV6, F12, FAM162B, FBXO17, FBXO27, FCAR, FCN2, FGG, FGL1, FIBIN, FOSL1, FRZB, FSCN1, GBP2, GBP3, GLT8D2, GNL3, GSTM4, GYG1, HCAR2, HELLS, HERC5, HERC6, HK3, HRH2, HSD11B1, HSPA6, HSPB8, IFI35, IFI44, IFI44L, IFIH1, IFIT1, IFIT3, IFITM1, IFITM2, IGSF10, IL13RA1, IL1B, IL1RN, IPO4, IRF7, IRF9, ISG15, ISG20, ISL1, ITM2A, KLHL15, KLHL41, KRT16, KRT4, KRT6B, LILRB3, LMO3, LMOD2, LMOD3, LPGAT1, LRRC59, LTBP1, MCM5, MMP8, MRGPRX3, MRTO4, MTHFD1L, MX1, MYBPC1, MYH1, MYH3, MYH7, MYH8, MYL11, MYL2, MYL3, MYLK2, MYOM3, MYOT, MYOZ1, MYOZ2, NEB, NELL2, NFATC4, NGF, NLRC4, NOLC1, NOTUM, NPHS1, NR1D1, NRAP, NTNG1, OAS1, OAS2, OASL, ORM1, PAEP, PARP9, PDGFRL, PDSS1, PENK, PER1, PER2, PGAM2, PGAM4, PIK3R6, PIWIL1, PKHD1L1, PLAC8, PLAUR, PLSCR4, PODN, PPP1R3A, PRKCQ, PROCR, PRR16, PRR5, PTPN1, PTX3, PYGM, RAD54L, RBPJ, RERGL, RETN, RGS18, RIGI, RPL7, RUVBL1, RYR1, S100A2, SAA4, SAMD9L, SELENBP1, SERPINB6, SGCA, SGCE, SH3BGR, SLC35A4, SLC39A14, SLC4A7, SLCO4A1, SLPI, SMPX, SOCS3, SOD2, STAT1, STEAP3, STEAP4, TCAF2, TCAP, TCEAL7, TEAD4, TFF3, TG, TIMP1, TLR2, TMEM178A, TMOD4, TNIP3, TNNC1, TNNC2, TNNI1, TNNI2, TNNT3, TNXB, TPM4, TPPP3, TREM1, TRIM54, TSC22D3, TTC27, TTN, TUBB6, UCK2, UPP1, WDR36, XAF1, XIRP2, YARS1, ZNF114, ZNF577, ZNF593, ZWILCH
Column: 41598_2020_63275_MOESM4_ESM.xlsx-DEGs_12hx0h-symbol
Caption: S Table 03

Genes (234): ABCA8, ABRA, ACOD1, ACTA1, ACTN2, ADAMTS4, ADAMTS5, ADAMTS8, ADAMTS9, AFG2A, ANGPTL1, ANKRD1, APOBEC2, ASB10, ASPN, ATP2A1, AVL9, B4GALNT4, BCL3, BCO1, BMAL2, C1QL1, C1QTNF2, C1QTNF7, CA3, CACNA1D, CACNA1S, CARHSP1, CASQ1, CATSPER3, CAV3, CCDC86, CCL2, CCR7, CD163L1, CDC6, CDO1, CHAF1B, CKM, CLEC3B, CLEC4E, CLK1, CMYA5, COTL1, COX10, COX6A2, CSF3R, CSRP3, CTSL, CXCL10, CXCL12, DAW1, DBP, DCTPP1, DDIT4L, DDX51, DDX54, DDX56, DDX60, DHRS7C, DHX58, DPH5, DUSP26, EAF2, EIF2AK2, EMCN, ENO3, ENTPD4, EPHX1, EPSTI1, ETV6, F12, FAM162B, FBXO17, FBXO27, FCAR, FGG, FGL1, FIBIN, FOSL1, FRZB, FSCN1, GBP2, GLT8D2, GNL3, GYG1, HELLS, HERC5, HERC6, HK3, HRH2, HSD11B1, HSPA6, HSPB8, IFI35, IFI44, IFI44L, IFIH1, IFIT1, IGSF10, IL13RA1, IL1B, IL1RN, IPO4, IRF7, IRF9, ISG15, ISG20, ISL1, ITM2A, KLHL15, KLHL41, KRT16, KRT4, LMO3, LMOD2, LMOD3, LPGAT1, LRRC59, LTBP1, MCM5, MMP8, MRTO4, MTHFD1L, MX1, MYBPC1, MYH1, MYH3, MYH7, MYH8, MYL11, MYL2, MYL3, MYLK2, MYOT, MYOZ1, MYOZ2, NEB, NELL2, NFATC4, NGF, NLRC4, NOLC1, NOTUM, NPHS1, NR1D1, NRAP, NTNG1, OAS1, OAS2, OASL, PARP9, PDGFRL, PDSS1, PENK, PER1, PER2, PGAM2, PGAM4, PIK3R6, PIWIL1, PKHD1L1, PLAC8, PLAUR, PLSCR4, PODN, PPP1R3A, PRKCQ, PROCR, PRR16, PRR5, PTPN1, PTX3, PYGM, RAD54L, RBPJ, RERGL, RETN, RGS18, RIGI, RUVBL1, RYR1, S100A2, SAMD9L, SELENBP1, SERPINB6, SGCA, SGCE, SH3BGR, SLC35A4, SLC39A14, SLC4A7, SLCO4A1, SLPI, SMPX, SOCS3, SOD2, STAT1, STEAP3, STEAP4, TCAF2, TCAP, TCEAL7, TEAD4, TFF3, TG, TLR2, TMEM178A, TMOD4, TNIP3, TNNC1, TNNC2, TNNI1, TNNI2, TNNT3, TNXB, TPM4, TPPP3, TREM1, TRIM54, TSC22D3, TTC27, TTN, TUBB6, UCK2, UPP1, WDR36, XAF1, XIRP2, YARS1, ZNF114, ZNF577, ZNF593, ZWILCH
Column: 41598_2020_63275_MOESM4_ESM.xlsx-DEGs_12hx0h-symbol_spec
Caption: S Table 03

Genes (56): ACTN1, BATF3, BCL3, BIRC3, CAD, CAV3, CCL2, CCR7, CDH15, CDO1, CTSL, CXCL6, EIF2AK2, ETV6, F12, FOSL1, FSCN1, HMOX1, HSPA6, IFI35, IFIH1, IFIT1, IL13RA1, IL18RAP, IL1B, IL1RN, IL7R, IRF9, ITGA1, MYH1, MYH3, MYL11, MYL2, MYLK2, NECTIN3, NLRC4, NLRP12, NTNG1, OAS2, OAS3, PARP9, PER1, PIK3R6, PRKCQ, RIGI, RUNX1, SAA1, SELP, SLPI, SOCS3, STAT1, TAT, TEAD4, THBS1, TLR2, TREM1
Column: 41598_2020_63275_MOESM11_ESM.xlsx-low_expression_validated_genes-symbol
Caption: S Table 10

Genes (42): ACTN1, BCL3, BIRC3, CAD, CCL2, CDO1, CTSL, CXCL6, F12, FOSL1, FSCN1, HMOX1, HSPA6, IFI35, IFIT1, IL13RA1, IL1B, IL1RN, IRF9, ITGA1, MYH1, MYH3, MYL11, MYL2, NTNG1, OAS2, PARP9, PER1, PIK3R6, RIGI, RPL18, RUNX1, SAA1, SELP, SLPI, SOCS3, STAT1, TAT, TEAD4, THBS1, TLR2, TREM1
Column: 41598_2020_63275_MOESM12_ESM.xlsx-supp_table_10_-_qrtPCR-protein
Caption: S Table 11

Paper: PMC7156751
